Paper: PMC12245744
Gene lists read by software from the paper's tables and supplementary files (Rummagene). Names were converted to human gene symbols, whatever the organism studied; row order is not kept.

Column: 12672_2025_3078_MOESM1_ESM.xlsx-Table_S1-Table_S1_List_of_Senescence-Associated_Genes
Genes (125): IGFBP7, IL6, FGF7, CXCL10, IL18, RPS6KA5, CTNNB1, IGFBP3, ICAM3, CCL1, NRG1, MMP13, CCL5, HMGB1, GEM, IGFBP4, FGF1, EREG, FAS, IL7, IQGAP2, MMP10, TIMP2, PAPPA, SERPINB4, SPP1, GMFG, CCL24, TUBGCP2, FGF2, CCL3, BEX3, IL15, CST4, CXCL8, CCL2, CXCL2, GDF15, MMP2, IGFBP1, EGFR, BMP2, CCL13, CXCL1, SELPLG, ITGA2, WNT16, CXCL3, ACVR1B, ITPKA, CD55, IL13, ICAM1, CTSB, CCL4, TNF, PLAT, BMP6, INHA, PIGF, MMP14, EGF, MMP12, MMP9, TNFRSF1B, AXL, DKK1, PGF, PECAM1, CSF1, PLAUR, IL1B, CXCL12, VGF, EDN1, CCL16, SEMA3F, ANG, CXCL16, CCL3L1, IGFBP6, CCL20, ANGPTL4, KITLG, SPX, CCL26, IL32, IL2, ANGPT1, IL6ST, C3, NAP1L4, IL10, CXCR2, TNFRSF1A, PLAU, AREG, IGFBP5, IL1A, SERPINE2, CSF2, WNT2, LCP1, IGF1, MMP1, CCL8, ETS2, ESM1, SERPINE1, MMP3, PTGES, PTGER2, JUN, CCL7, TNFRSF10C, MIF, CD9, PTBP1, SCAMP4, HGF, IGFBP2, TNFRSF11B, CSF2RB, VEGFA, VEGFC

Column: 12672_2025_3078_MOESM1_ESM.xlsx-Table_S3-Table_S3_SMR_and_HEIDI_test_results_for_eQTL_data_from_whole_blood_in_the_eQTLGen_database_and_PC; 12672_2025_3078_MOESM1_ESM.xlsx-Table_S3-Unnamed_1
Genes (80): MMP9, CTSB, ICAM3, NRG1, NAP1L4, GDF15, PLAT, IL1B, IGFBP3, PLAUR, BMP2, TNFRSF10C, CCL2, CD55, AXL, GMFG, PGF, LCP1, CXCL8, GEM, BMP6, IGFBP2, ETS2, IQGAP2, IL18, SELPLG, PTGER2, EREG, HMGB1, CSF2RB, WNT16, SPP1, CD9, C3, IGFBP7, MMP1, VEGFA, TNF, RPS6KA5, CTNNB1, IL32, CXCR2, IGFBP4, CXCL10, EDN1, FAS, ESM1, SCAMP4, TUBGCP2, JUN, PTGES, ANG, PLAU, TIMP2, IGFBP6, IL10, IL15, CXCL1, MMP14, CSF1, ICAM1, CCL8, ITPKA, TNFRSF1A, SERPINE1, EGF, IL6ST, SERPINE2, ACVR1B, CXCL16, FGF2, IL7, SPX, IL6, MIF, ANGPT1, ITGA2, TNFRSF1B, HGF, PIGF

Column: 12672_2025_3078_MOESM1_ESM.xlsx-Table_S4-Table_S4_SMR_and_HEIDI_test_results_for_eQTL_data_from_whole_blood_in_the_GTEx_database_and_PC; 12672_2025_3078_MOESM1_ESM.xlsx-Table_S4-Unnamed_1
Genes (34): CD9, TNFRSF10C, ANG, IGFBP2, ICAM3, IL15, CCL24, GDF15, CXCL16, SPP1, IL32, EREG, PTGER2, CD55, IQGAP2, TIMP2, PTGES, SERPINE2, ITPKA, ICAM1, CCL20, SPX, IL10, NRG1, ANGPT1, CXCR2, TUBGCP2, ETS2, SCAMP4, IL6ST, CTSB, FAS, CXCL8, MIF

Column: 12672_2025_3078_MOESM1_ESM.xlsx-Table_S5-Table_S5_SMR_and_HEIDI_test_results_for_eQTL_data_from_pancreas_in_the_GTEx_database_and_PC; 12672_2025_3078_MOESM1_ESM.xlsx-Table_S5-Unnamed_1
Genes (14): IL32, VEGFA, EGF, IQGAP2, SPP1, TNFRSF11B, MMP1, MIF, IL18, CTSB, CXCL16, VGF, SPX, CXCL12
